Paper: PMC6631458
Gene lists read by software from the paper's tables and supplementary files (Rummagene). Names were converted to human gene symbols, whatever the organism studied; row order is not kept.

Column: medicines-06-00051.nxml--Gene
Caption: of the treatments revealed the differential expression of cytokine genes among the three groups (**Table 1**)  Functional annotation of cytokines upregulated by treatment of SW620 cells with CPT. The list was sorted in decreasing order for fold expression induced by 1 µM CPT. Summaries of primary functions were collected from Gene Cards annotations (www.genecards.org)SPP1IL-12BCCL22IL-24CXCL10IL1RNTNFCSF3LTAIL-17FCCL2CCL17CCL5IL-22IL-5IL-13IL-16CCL21ADIPOQIL-1AOSMTNFSF13B
Genes (20): ADIPOQ CCL17 CCL2 CCL21 CCL22 CCL5 CSF3 CXCL10 IL12B IL13 IL17F IL1A IL1RN IL22 IL5 LTA OSM SPP1 TNF TNFSF13B
